Paper: PMC2730635
Gene lists read by software from the paper's tables and supplementary files (Rummagene). Names were converted to human gene symbols, whatever the organism studied; row order is not kept.

Column: v1.xml-Table_1-Cell_types
Genes (5): CD19, CD4, CD83, CD8A, FCGR1A
